Paper: PMC12058692
Source: Rummagene, which extracts columns of genes from supplementary tables. Genes are given as human symbols even where the study used another organism, and not in the table's order.

Column: DataSheet5.csv--gene
Genes (216): EGLN3 GPR171 PTX3 FCGR1A VMO1 PPL NDRG2 C1QC MT1A GUCY1A2 GFPT2 MS4A4A SMOC1 ABCA10 LEF1 PLA2G7 VNN2 ABI3BP CCL3 CTNNAL1 FBXL13 FCN1 TPM1 RNASE1 CDH19 RGS5 MSR1 COL1A1 TPH1 ELOVL7 ANGPTL4 NRGN HP CD3G CCL20 FCGR2C SLCO2A1 RAMP3 PCSK6 TMC7 CPM VEGFD CXCR2 ACKR1 CNR1 S100A8 S100P DOC2B C5orf46 CYP4B1 COX4I2 CP FLRT2 FOLR3 FCGR3B FJX1 MS4A6A GZMK THSD4 CXCL14 GRIA2 SOX18 GPC3 TLR7 PDGFRL KLHL23 TPO CYTL1 JAG2 SPP1 CCL5 LCK UGDH FCGBP SCG2 VSIG4 FPR3 ACAN ST8SIA6 PRUNE2 ECSCR PDPN CCL14 SYT1 ANGPTL5 STC1 CAVIN2 ADSS1 SHISA3 SELP GPR34 S100A12 EREG ART4 FAT3 CASQ2 VCAM1 ADAM28 TSPAN8 MS4A7 FADS3 PRPH SCUBE3 ADGRL3 RBP7 CCL7 C1QA CD8B ENTPD3 NEBL ALOX15B CRYAB FGD2 COMP CD300E CD69 CLEC10A SH2D1A SSTR2 IL4I1 PLVAP COL25A1 CLEC4E FAM162B ACTG2 CTSW LHX6 ACE EMX2 ITK LRRC2 RAB3C SELL ABCG2 IGSF10 LGR6 PDE3B NTN1 CRLF1 CYFIP2 CCL4L2 TMEM150C ST6GAL2 KRT17 RTN1 SLC14A1 DCN PCSK7 ADCY5 ADGRG3 FOLR2 PLTP RERGL RETN PYCR1 MAL HAPLN1 IGSF21 SEMA3G CCR7 ECRG4 IPCEF1 CFD APOD METRN HBB EGFL7 AQP9 FAIM2 CD8A FRMD3 OR51E1 MCEMP1 HBA2 MYOC NRIP2 PI16 CAMK4 MYOZ2 ATP1A2 F8 SLC39A14 STEAP4 FABP4 NR5A2 CLSTN2 C1QB ADCYAP1R1 CCN3 CLMP STAC2 EBI3 CMTM2 SLC16A6 TNFRSF11B SERPINE2 TREM2 HAS1 MLXIPL APLN SEMA3E TMEM178A CPB1 MMP25 C19orf33 CLDN5 ADORA3 RBPMS2 TLL1 NHERF2 LINGO1 ADAMDEC1 F13A1 GZMA CCL3L1 ABCA9

Column: DataSheet2.csv--label
Genes (25): ELL2 DEPP1 SERPINA1 PLP1 UBASH3B C1QTNF7 CCL14 PLAUR HMOX1 CNTFR SORCS1 ACKR1 SLC39A14 CXCL5 RAMP3 SLC38A5 GCKR NRXN1 XKR4 CLSTN2 CDCP1 FAM20C SBNO2 PI16 SCN7A
